Paper: PMC10768475 (part 2 of 2)
Source: Rummagene, which extracts columns of genes from supplementary tables. Genes are given as human symbols even where the study used another organism, and not in the table's order.

Column: 13578_2023_1182_MOESM3_ESM.xlsx-Overlapping_genes_among_500-ENSG00000210082
Caption: Comparison of the unique gene signatures of WT and the NR2F2-KO COV4**3**  Additional file 3. Analysis of the unique gene signatures of WT and the NR2F2-KO COV434 cells
Genes (363): ABCC4, ACLY, ACTB, ACTG1, ACTR2, ACTR3, ADAR, ADGRG6, ADGRL2, ANP32A, ANP32E, APLP2, APP, ARHGEF26, ARID5B, ARPC5, ATG4C, ATP2A2, ATP5F1A, ATP5F1B, ATP9A, B2M, BAZ1B, BHLHE40, BMPR1B, BPGM, CALD1, CALM3, CALR, CALU, CANX, CAPRIN1, CBX5, CBX6, CCND3, CCNJ, CCT3, CCT6A, CCT7, CD34, CENPF, CHN1, CLTC, CNBP, CNIH1, CNN2, CNOT1, COL3A1, COL5A2, COL8A1, COX4I1, CRYAB, CSDE1, CTNNA1, CUL4B, DDX17, DDX21, DDX3X, DDX5, DHX15, DHX9, DIO2, DIXDC1, DNAJA1, DOCK7, DSC1, DSC2, DSG1, DSG2, DYNC1H1, EEF1A1, EEF1B2, EEF2, EIF2AK4, EIF2S3, EIF3A, EIF3E, EIF3M, EIF4A2, EIF4B, EIF4G1, EIF4G2, EIF4H, EIF5A, ENAH, ENO1, ENSA, EPHA5, EWSR1, FAM9C, FASN, FAT3, FBL, FBN2, FERMT2, FLNA, FNIP2, FOXN3, FUS, FUT8, FZD8, G3BP2, GANAB, GAPDH, GATM, GNAS, GPC4, H1-0, H1-2, H1-4, H1-5, H3-3A, H3-3B, HAS2, HDLBP, HEY1, HGF, HLA-C, HMGB1, HMGN1, HNRNPA0, HNRNPA1, HNRNPA2B1, HNRNPA3, HNRNPAB, HNRNPC, HNRNPD, HNRNPDL, HNRNPH1, HNRNPK, HNRNPM, HNRNPR, HNRNPU, HSP90AA1, HSP90AB1, HSP90B1, HSPA4, HSPA5, HSPA8, HSPA9, HSPD1, HUWE1, HYOU1, ID3, ID4, ILF3, IPO5, IPO7, IRS1, ITGB1, ITPR1, KDM5C, KHDRBS1, KHSRP, KIF1A, KIF1C, KIF21A, KIF5B, KPNB1, LAMB2, LDHA, LIMS1, LMNB2, LRPPRC, MACF1, MAGEA4, MAML2, MCL1, MCM7, MDGA1, MDM2, MIB1, MPDZ, MRFAP1, MTA2, MTCH1, MYH10, MYH9, NAP1L1, NASP, NEBL, NFE2L1, NFIB, NOLC1, NOMO1, NONO, NPM1, NR2F1, NR4A2, NR5A2, NRG1, NRIP1, NSD2, NTN4, NTS, NUCKS1, NUCLEOLIN, NUP93, OTOGL, P4HB, PABPC1, PAICS, PARP1, PCTP, PDE3B, PDE4D, PDIA3, PDIA4, PDIA6, PDLIM5, PGK1, PIM1, PKM, PPIA, PPP1R12A, PRDX5, PRKDC, PRPF8, PRRC2A, PRRC2C, PRRG4, PRSS12, PSAP, PSIP1, PSMD2, PTEN, PTMA, PTMS, QSER1, RAB8B, RACK1, RAN, RANBP2, RAP1B, RAP2B, RAPGEF2, RBFOX2, RBMS1, RDH10, RDX, RHOA, ROBO1, RPL10, RPL10A, RPL11, RPL12, RPL13, RPL13A, RPL14, RPL15, RPL18, RPL19, RPL21, RPL23, RPL27A, RPL29, RPL3, RPL31, RPL34, RPL35, RPL37, RPL37A, RPL4, RPL5, RPL6, RPL7, RPL7A, RPL8, RPL9, RPLP0, RPLP1, RPLP2, RPS11, RPS12, RPS14, RPS15, RPS16, RPS19, RPS2, RPS20, RPS21, RPS24, RPS27A, RPS3, RPS3A, RPS4X, RPS6, RPS7, RPS8, RPS9, RPSA, RRBP1, SAXO6, SCAF11, SCD, SEPTIN2, SERBP1, SERTAD2, SET, SF3B1, SF3B2, SFPQ, SKIDA1, SLC25A6, SLC38A2, SNRNP200, SNRPF, SON, SOX17, SPTAN1, SPTBN1, SRP14, SRP9, SRRM2, SRSF3, ST13, STAG2, STAT1, SUCO, SUPT16H, SYNCRIP, SYNE2, TAF15, TAP1, TARDBP, TCP1, THBS1, TLN1, TMEM100, TMSB4X, TNRC18, TOP2A, TOP2B, TPI1, TPM2, TPM3, TPM4, TPR, TPT1, TRIM28, TRIP12, TUBB4B, UBA1, UBC, USP1, USP9X, VCL, VCP, VGLL2, VMP1, WDR1, XPO1, XRCC5, XRCC6, YAP1, YBX1, YWHAE, YWHAG, YWHAQ, YWHAZ, ZBED2, ZBTB38, ZNF217

Column: 13578_2023_1182_MOESM3_ESM.xlsx-Unique_gene_signature_top_100-WT; 13578_2023_1182_MOESM3_ESM.xlsx-Unique_gene_signature_top_100-Unnamed_1
Caption: Comparison of the unique gene signatures of WT and the NR2F2-KO COV4**3**  Additional file 3. Analysis of the unique gene signatures of WT and the NR2F2-KO COV434 cells
Genes (98): ABCC4, ACLY, ANP32A, ANP32B, ARPC5, ATRX, BMPR2, BZW1, CBX6, CCNJ, CCT3, CCT5, CCT6A, CCT8, CNIH1, COL8A1, CTNNB1, CTTN, DBN1, DHX15, DHX9, DIO2, DIXDC1, DNAJA1, EIF2AK2, EIF3B, ENSA, EPHA5, EWSR1, FAT3, FNIP2, GATM, GNB1, GSPT1, H2AZ2, H3-3A, H3-3B, HAS2, HDAC2, HEY1, HLA-A, HNRNPAB, HNRNPF, HNRNPL, HNRNPM, HYOU1, KHSRP, KIF1A, KIF1C, KTN1, LHFPL6, LIMS1, LIN28B, LMNB2, LSM14A, LUM, MAML2, MAP1B, MCM7, MDGA1, MORF4L1, MYH14, NASP, NR4A2, NRIP1, OTOGL, PDE3B, PLCB4, PPP1R12A, PRPF40A, PTEN, RAN, RBMX, RCC2, RDX, RHEB, RPL7L1, RPS23, SERTAD2, SF3B3, SKIDA1, SMARCC1, SMC4, SNRNP70, SRP14, SRSF3, SRSF9, STIP1, SUCO, TAP1, TARDBP, TASOR, TFDP2, TUBB4B, USP22, YWHAG, ZBED2, ZFAND5

Column: 13578_2023_1182_MOESM3_ESM.xlsx-Unique_gene_signature_top_100-KO
Caption: Comparison of the unique gene signatures of WT and the NR2F2-KO COV4**3**  Additional file 3. Analysis of the unique gene signatures of WT and the NR2F2-KO COV434 cells
Genes (98): AAMP, AARS1, ABL1, ACADVL, ADAM9, AFF4, AHNAK, ALCAM, ANO6, AP2B1, APOE, ARHGEF12, ARID1A, ARL4D, ATF4, BRD2, CAP1, CAVIN1, CCNI, CDH10, CFH, CHD3, CHD9, CLIC4, CSRP1, DHX8, DLG3, DST, EGR1, EIF3L, EPHX1, ERBB4, ERC1, ERO1A, EZR, FBN1, FKBP8, GARS1, GOLGA3, HEXIM1, HK2, HMOX1, HSPG2, IGFBP7, IQGAP1, KRT8, LAMC1, LASP1, LMAN1, LMO3, LONP1, LRP1, MED14, MYL9, MYO1C, NCAPD2, NCOA3, NOP53, NRXN1, NUMA1, OGA, PCDH9, PFKL, PGRMC1, PI15, PLOD1, POLR2B, PPT1, PRKCI, PTPRF, PUM1, RAD23B, RGS4, RGS5, RPL32, SEMA3C, SEPTIN10, SEPTIN7, SERPINH1, SHC1, SLC2A3, SLC39A10, SLC39A7, SLC7A11, SMC5, SORBS1, SOWAHC, SPTSSA, SUN1, TAGLN, TMBIM1, TOM1L2, TPM1, TXNRD1, UTRN, WNK1, ZFX, ZMYND8

Column: 13578_2023_1182_MOESM3_ESM.xlsx-Unique_gene_signature_top_100-Unnamed_5
Caption: Comparison of the unique gene signatures of WT and the NR2F2-KO COV4**3**  Additional file 3. Analysis of the unique gene signatures of WT and the NR2F2-KO COV434 cells
Genes (98): AAMP, AARS1, ABL1, ACADVL, ADAM9, AFF4, AHNAK, ALCAM, ANO6, AP2B1, APOE, ARHGEF12, ARID1A, ARL4D, ATF4, BRD2, CAP1, CAVIN1, CCNI, CDH10, CFH, CHD3, CHD9, CLIC4, CSRP1, DHX8, DLG3, DST, EGR1, EIF3L, EPHX1, ERBB4, ERC1, ERO1A, EZR, FBN1, FKBP8, GOLGA3, HEXIM1, HK2, HMOX1, HSPG2, IGFBP7, IQGAP1, KRT8, LAMC1, LASP1, LMAN1, LMO3, LONP1, LRP1, MED14, MT-CO2, MYL9, MYO1C, NCAPD2, NCOA3, NOP53, NRXN1, NUMA1, OGA, PCDH9, PFKL, PGRMC1, PI15, PLOD1, POLR2B, PPT1, PRKCI, PTPRF, PUM1, RAD23B, RGS4, RGS5, RPL32, SEMA3C, SEPTIN10, SEPTIN7, SERPINH1, SHC1, SLC2A3, SLC39A10, SLC39A7, SLC7A11, SMC5, SORBS1, SOWAHC, SPTSSA, SUN1, TAGLN, TMBIM1, TOM1L2, TPM1, TXNRD1, UTRN, WNK1, ZFX, ZMYND8

Column: 13578_2023_1182_MOESM3_ESM.xlsx-FetalFemaleGonad_Fetal_epitheli-WT
Caption: Comparison of the unique gene signatures of WT and the NR2F2-KO COV4**3**  Additional file 3. Analysis of the unique gene signatures of WT and the NR2F2-KO COV434 cells
Genes (18): ACLY, ANP32A, ATRX, BMPR2, CNIH1, CTNNB1, GATM, GNB1, HNRNPAB, MAP1B, NR4A2, NRIP1, SMARCC1, SRSF9, SUCO, USP22, YWHAG, ZFAND5

Column: 13578_2023_1182_MOESM3_ESM.xlsx-FetalFemaleGonad_Fetal_epitheli-KO
Caption: Comparison of the unique gene signatures of WT and the NR2F2-KO COV4**3**  Additional file 3. Analysis of the unique gene signatures of WT and the NR2F2-KO COV434 cells
Genes (12): AFF4, AHNAK, EGR1, HK2, KRT8, PCDH9, PTPRF, PUM1, RAD23B, SLC2A3, SLC39A10, SOWAHC

Column: 13578_2023_1182_MOESM3_ESM.xlsx-FetalFemaleGonad_Fetal_fibrobla-KO
Caption: Comparison of the unique gene signatures of WT and the NR2F2-KO COV4**3**  Additional file 3. Analysis of the unique gene signatures of WT and the NR2F2-KO COV434 cells
Genes (19): ALCAM, ARL4D, ATF4, CFH, CSRP1, EGR1, EPHX1, FBN1, HEXIM1, KRT8, LRP1, MYL9, NUMA1, PLOD1, RGS4, RPL32, SEMA3C, SERPINH1, TPM1

Column: 13578_2023_1182_MOESM3_ESM.xlsx-FetalMaleGonad_Fetal_fibroblast-WT
Caption: Comparison of the unique gene signatures of WT and the NR2F2-KO COV4**3**  Additional file 3. Analysis of the unique gene signatures of WT and the NR2F2-KO COV434 cells
Genes (9): ATRX, CNIH1, DNAJA1, HLA-A, MORF4L1, NR4A2, RPS23, SRP14, SRSF3

Column: 13578_2023_1182_MOESM3_ESM.xlsx-FetalMaleGonad_Fetal_fibroblast-KO
Caption: Comparison of the unique gene signatures of WT and the NR2F2-KO COV4**3**  Additional file 3. Analysis of the unique gene signatures of WT and the NR2F2-KO COV434 cells
Genes (20): AFF4, AHNAK, ARL4D, ATF4, CHD9, EGR1, EPHX1, HEXIM1, KRT8, PCDH9, PTPRF, PUM1, RGS4, RGS5, RPL32, SEMA3C, SLC2A3, SLC39A10, SOWAHC, ZFX

Column: 13578_2023_1182_MOESM3_ESM.xlsx-FetalMaleGonad_pre-Sertoli-WT
Caption: Comparison of the unique gene signatures of WT and the NR2F2-KO COV4**3**  Additional file 3. Analysis of the unique gene signatures of WT and the NR2F2-KO COV434 cells
Genes (14): CTNNB1, CTTN, EIF3B, GATM, GNB1, HNRNPAB, KIF1A, KTN1, MDGA1, RDX, SNRNP70, SRSF9, USP22, ZFAND5

Column: 13578_2023_1182_MOESM3_ESM.xlsx-FetalMaleGonad_pre-Sertoli-KO
Caption: Comparison of the unique gene signatures of WT and the NR2F2-KO COV4**3**  Additional file 3. Analysis of the unique gene signatures of WT and the NR2F2-KO COV434 cells
Genes (11): ADAM9, CHD3, DST, EGR1, HK2, IGFBP7, LAMC1, LRP1, NUMA1, PGRMC1, ZMYND8
